Gene lists read by software from the paper's tables and supplementary files (Rummagene). Names were converted to human gene symbols, whatever the organism studied; row order is not kept.

Genes (10): ALCAM CD80 CD86 EGF ENTPD1 IL10 IL1A NAMPT SEMA3F TNF
Column: biomedicines-13-01763.nxml-Table_1-Signaling_Pathways

Paper: PMC12292276
